Source: Rummagene, which extracts columns of genes from supplementary tables. Genes are given as human symbols even where the study used another organism, and not in the table's order.

Genes (13): AP2B1, CISD3, FECH, THOC5, COPG2, FASN, TAF15, NOLC1, AFG3L2, ACTR3, IK, EIF6, HSPA1A
Column: cbm-28-cbm190993-s002.xlsx-Sheet2-Proteins_found
Caption: Supplementary Table 2  Click here for additional data file

Genes (18): THOC1, EIF6, ACTR2, TAF4, HSD17B10, THOC5, COPG1, RAB1B, BANF1, GAR1, HSPA1A, XPC, STT3B, COPG2, ARPC2, PCBP1, PCBP2, PPIB
Column: cbm-28-cbm190993-s002.xlsx-Sheet2-Unnamed_9
Caption: Supplementary Table 2  Click here for additional data file

Genes (17): HSPA1A, LLPH, ACTR3, RBM15, COPG1, CAPZB, ACTR2, THOC1, THOC5, ARPC2, AP2B1, RAB5C, RAB1B, PCBP1, GAR1, TRAP1, CS
Column: cbm-28-cbm190993-s002.xlsx-Sheet2-Unnamed_10
Caption: Supplementary Table 2  Click here for additional data file

Genes (17): ACTR2, TAF4, XRCC5, ARPC3, ATP5F1B, ACTR3, CCDC47, SEC24B, SND1, PPIB, PCBP1, RAB1B, ARPC2, FASN, GAR1, IK, RBM15
Column: cbm-28-cbm190993-s002.xlsx-Sheet2-Unnamed_11
Caption: Supplementary Table 2  Click here for additional data file

Genes (16): TAF4, PPIB, BANF1, THOC1, PPP1R10, TIMM44, AP2B1, ARPC3, RBM15, PCBP2, XPC, ACTR2, HSD17B10, PCBP1, ARPC2, XRCC5
Column: cbm-28-cbm190993-s002.xlsx-Sheet2-Unnamed_12
Caption: Supplementary Table 2  Click here for additional data file

Genes (18): RBM15, HNRNPL, AP2B1, DDX52, TAF15, IK, RPA1, THOC5, PPP1R10, TAOK1, NOLC1, ARPC3, GAR1, ACTR2, XRCC5, COPG2, PCBP2, MYO1D
Column: cbm-28-cbm190993-s002.xlsx-Sheet2-Unnamed_13
Caption: Supplementary Table 2  Click here for additional data file

Genes (20): AP2B1, ACTR3, ARPC3, GAR1, BANF1, ATRX, NOLC1, RPA1, TAOK1, FASN, MYO5C, CS, ARPC2, PCBP2, NIPBL, SND1, RAB5C, LLPH, PPP1R10, TAF4
Column: cbm-28-cbm190993-s002.xlsx-Sheet2-Unnamed_14
Caption: Supplementary Table 2  Click here for additional data file

Genes (17): PCBP2, SAP18, NIPBL, THOC1, SNRNP200, IK, RPA1, GAR1, ARPC2, DDX52, TAOK1, FASN, ACTR3, BANF1, XRCC5, EIF4A1, GFM1
Column: cbm-28-cbm190993-s002.xlsx-Sheet2-Unnamed_15
Caption: Supplementary Table 2  Click here for additional data file

Genes (17): ACTR3, GAR1, NOLC1, TAOK1, ATRX, EIF4A1, ACTR2, LLPH, FASN, SND1, DDX20, HSD17B10, BANF1, SAP18, IK, TAF15, RPA1
Column: cbm-28-cbm190993-s002.xlsx-Sheet2-Unnamed_16
Caption: Supplementary Table 2  Click here for additional data file

Genes (17): XPC, COPG1, DDX52, TCP1, FASN, TAF15, DDX20, PPP1R10, ACTR3, BANF1, TAOK1, GAR1, EIF4A1, PPIB, TAF4, ATRX, ARPC3
Column: cbm-28-cbm190993-s002.xlsx-Sheet2-Unnamed_17
Caption: Supplementary Table 2  Click here for additional data file

Genes (14): RPA1, TAF4, FECH, HNRNPL, DDX52, FASN, LLPH, TCP1, PPP1R10, PPIB, EIF4A1, ACTR3, XRCC5, XPC
Column: cbm-28-cbm190993-s002.xlsx-Sheet2-Unnamed_18
Caption: Supplementary Table 2  Click here for additional data file

Genes (14): RAB5C, ATRX, NOL10, HSD17B10, FECH, ACTR3, TAF15, SUPT16H, HNRNPL, COPG2, LLPH, XRCC5, THOC5, NIPBL
Column: cbm-28-cbm190993-s002.xlsx-Sheet2-Unnamed_19
Caption: Supplementary Table 2  Click here for additional data file

Genes (11): RPA1, ARPC2, EIF4A1, PPIB, TAF15, THOC5, HNRNPL, PPP1R10, TAOK1, ACTR2, THOC1
Column: cbm-28-cbm190993-s002.xlsx-Sheet2-Unnamed_20
Caption: Supplementary Table 2  Click here for additional data file

Genes (14): FASN, FECH, ARPC3, ELOA, ATRX, XPC, THOC5, ARPC2, TAF15, THOC1, HSD17B10, RAB5C, SEC24B, SND1
Column: cbm-28-cbm190993-s002.xlsx-Sheet2-Unnamed_21
Caption: Supplementary Table 2  Click here for additional data file

Genes (15): CAPZB, THOC1, PPIB, SND1, EIF4A1, HSD17B10, TCP1, RPA1, TAF15, SNRNP200, PPP1R10, ACTR3, MYO1D, HNRNPL, ARPC2
Column: cbm-28-cbm190993-s002.xlsx-Sheet2-Unnamed_22
Caption: Supplementary Table 2  Click here for additional data file

Genes (14): NIPBL, NOLC1, SNRNP200, THOC1, THOC5, SND1, PPIB, TCP1, CAPZB, HSD17B10, PHGDH, TAF15, ATRX, XPC
Column: cbm-28-cbm190993-s002.xlsx-Sheet2-Unnamed_23
Caption: Supplementary Table 2  Click here for additional data file

Genes (14): XPC, ALDH18A1, TRAP1, THOC1, ARPC2, TAF15, CAPZB, COPG2, NOLC1, PHGDH, FECH, ATP5F1B, RPA1, PPIB
Column: cbm-28-cbm190993-s002.xlsx-Sheet2-Unnamed_24
Caption: Supplementary Table 2  Click here for additional data file

Genes (13): RAB5C, GAR1, THOC1, XPC, ATP5F1B, TRAP1, SND1, TAF15, COPG2, HSD17B10, PHGDH, EIF4A1, ATRX
Column: cbm-28-cbm190993-s002.xlsx-Sheet2-Unnamed_25
Caption: Supplementary Table 2  Click here for additional data file

Genes (12): GAR1, COPG2, ATP5F1B, CAPZB, HSD17B10, TAF15, ARPC2, SNRNP200, HNRNPL, SAP18, PPIB, TCP1
Column: cbm-28-cbm190993-s002.xlsx-Sheet2-Unnamed_26
Caption: Supplementary Table 2  Click here for additional data file

Genes (12): THOC1, SAP18, RAB5C, HNRNPL, NOLC1, DDX20, XPC, PPIB, CS, SNRNP200, COPG1, SND1
Column: cbm-28-cbm190993-s002.xlsx-Sheet2-Unnamed_27
Caption: Supplementary Table 2  Click here for additional data file

Genes (12): RAB5C, CS, TRAP1, TAF4, ACTR2, THOC5, COPG2, SND1, DDX20, AFG3L2, XPC, SNRNP200
Column: cbm-28-cbm190993-s002.xlsx-Sheet2-Unnamed_28
Caption: Supplementary Table 2  Click here for additional data file

Genes (11): TAF4, ACTR2, ARPC2, CAPZB, COPG2, ARPC3, HNRNPL, THOC5, NOLC1, GAR1, XRCC5
Column: cbm-28-cbm190993-s002.xlsx-Sheet2-Unnamed_29
Caption: Supplementary Table 2  Click here for additional data file

Genes (15): ARPC3, XRCC5, TRAP1, THOC1, ACTR2, HNRNPL, NOL10, SUPT16H, GAR1, ARPC2, RAB5C, NIPBL, ATP5F1B, ALDH18A1, CS
Column: cbm-28-cbm190993-s002.xlsx-Sheet2-Unnamed_30
Caption: Supplementary Table 2  Click here for additional data file

Genes (15): AFG3L2, THOC5, THOC1, ARPC3, SUPT16H, TAF15, GAR1, ATP5F1B, SAP18, MYO1D, NOL10, XRCC5, PPP1R10, NIPBL, RAB5C
Column: cbm-28-cbm190993-s002.xlsx-Sheet2-Unnamed_31
Caption: Supplementary Table 2  Click here for additional data file

Genes (13): ARPC2, THOC5, SUPT16H, NIPBL, SND1, SAP18, MYO1D, CAPZB, ELOA, ACTR2, TRAP1, ATP5F1B, MYO5C
Column: cbm-28-cbm190993-s002.xlsx-Sheet2-Unnamed_32
Caption: Supplementary Table 2  Click here for additional data file

Genes (15): MYO5C, CAPZB, SNRNP200, TAF4, MYO1D, PPP1R10, STT3B, RPA1, ARPC3, SAP18, ARPC2, PHGDH, THOC1, TCP1, ELOA
Column: cbm-28-cbm190993-s002.xlsx-Sheet2-Unnamed_33
Caption: Supplementary Table 2  Click here for additional data file

Genes (12): NIPBL, TCP1, MYO5C, ELOA, CS, THOC1, ALDH18A1, TAF15, DDX20, PPP1R10, ATP5F1B, COPG1
Column: cbm-28-cbm190993-s002.xlsx-Sheet2-Unnamed_34
Caption: Supplementary Table 2  Click here for additional data file

Genes (12): XRCC5, MYO5C, SAP18, RPA1, DDX20, AFG3L2, TAF15, SEC24B, TCP1, TAF4, SND1, NIPBL
Column: cbm-28-cbm190993-s002.xlsx-Sheet2-Unnamed_35
Caption: Supplementary Table 2  Click here for additional data file

Genes (13): NOLC1, SND1, CS, CAPZB, STT3B, SNRNP200, NOL10, ATRX, MYO1D, TAF4, ELOA, MAP4, TCP1
Column: cbm-28-cbm190993-s002.xlsx-Sheet2-Unnamed_36
Caption: Supplementary Table 2  Click here for additional data file

Genes (9): XRCC5, CAPZB, RPA1, TIMM44, ALDH18A1, SNRNP200, TRAP1, SUPT16H, MYO5C
Column: cbm-28-cbm190993-s002.xlsx-Sheet2-Unnamed_37
Caption: Supplementary Table 2  Click here for additional data file

Genes (9): MYO1D, AFG3L2, NOL10, OTUD7B, ACTR2, ALDH18A1, ATRX, GAR1, SNRNP200
Column: cbm-28-cbm190993-s002.xlsx-Sheet2-Unnamed_38
Caption: Supplementary Table 2  Click here for additional data file

Genes (9): NOL10, PPP1R10, ALDH18A1, RPA1, SUPT16H, TCP1, ATP5F1B, AFG3L2, NOLC1
Column: cbm-28-cbm190993-s002.xlsx-Sheet2-Unnamed_39
Caption: Supplementary Table 2  Click here for additional data file

Genes (8): NIPBL, MYO5C, ACTR2, TRAP1, AFG3L2, SUPT16H, NOLC1, SAP18
Column: cbm-28-cbm190993-s002.xlsx-Sheet2-Unnamed_40
Caption: Supplementary Table 2  Click here for additional data file

Genes (8): NOLC1, ACTR2, GAR1, GFM1, ARPC3, TRAP1, ATRX, STT3B
Column: cbm-28-cbm190993-s002.xlsx-Sheet2-Unnamed_41
Caption: Supplementary Table 2  Click here for additional data file

Genes (8): GAR1, TIMM44, ATP5F1B, TCP1, RPA1, TRAP1, ARPC3, PPP1R10
Column: cbm-28-cbm190993-s002.xlsx-Sheet2-Unnamed_42
Caption: Supplementary Table 2  Click here for additional data file

Genes (6): ATP5F1B, SAP18, ELOA, COPG1, GAR1, PPP1R10
Column: cbm-28-cbm190993-s002.xlsx-Sheet2-Unnamed_43
Caption: Supplementary Table 2  Click here for additional data file

Genes (6): PHGDH, RPA1, SAP18, NIPBL, STT3B, DDX20
Column: cbm-28-cbm190993-s002.xlsx-Sheet2-Unnamed_44
Caption: Supplementary Table 2  Click here for additional data file

Genes (6): MAP4, ATP5F1B, RPA1, TIMM44, STT3B, ATRX
Column: cbm-28-cbm190993-s002.xlsx-Sheet2-Unnamed_45
Caption: Supplementary Table 2  Click here for additional data file

Genes (7): SEC24B, SAP18, COPG1, ELOA, TAF4, TCP1, TIMM44
Column: cbm-28-cbm190993-s002.xlsx-Sheet2-Unnamed_46
Caption: Supplementary Table 2  Click here for additional data file

Genes (5): DDX20, STT3B, COPG1, CS, RPA1
Column: cbm-28-cbm190993-s002.xlsx-Sheet2-Unnamed_47
Caption: Supplementary Table 2  Click here for additional data file

Genes (5): TIMM44, ATRX, XRCC5, DDX20, MYO1D
Column: cbm-28-cbm190993-s002.xlsx-Sheet2-Unnamed_48
Caption: Supplementary Table 2  Click here for additional data file

Genes (5): TCP1, COPG1, TAF4, NOL10, ELOA
Column: cbm-28-cbm190993-s002.xlsx-Sheet2-Unnamed_49
Caption: Supplementary Table 2  Click here for additional data file

Genes (5): TAF4, RPA1, CCDC47, DDX20, SUPT16H
Column: cbm-28-cbm190993-s002.xlsx-Sheet2-Unnamed_50
Caption: Supplementary Table 2  Click here for additional data file

Genes (5): TAF4, CS, TCP1, ARPC3, XRCC5
Column: cbm-28-cbm190993-s002.xlsx-Sheet2-Unnamed_52
Caption: Supplementary Table 2  Click here for additional data file

Genes (5): TCP1, GFM1, ELOA, MAP4, RPA1
Column: cbm-28-cbm190993-s002.xlsx-Sheet2-Unnamed_64
Caption: Supplementary Table 2  Click here for additional data file

Genes (5): TRAP1, SEC24B, MYO1D, RPA1, GFM1
Column: cbm-28-cbm190993-s002.xlsx-Sheet2-Unnamed_65
Caption: Supplementary Table 2  Click here for additional data file

Paper: PMC7306890
